Gene lists read by software from the paper's tables and supplementary files (Rummagene). Names were converted to human gene symbols, whatever the organism studied; row order is not kept.

Genes (9): C12orf57, C2, C3, C4A, C5, C6, C7, C9, SUPT20H
Column: fpubh-12-1326457.nxml-Table_8-Community

Paper: PMC10933063
